Source: Rummagene, which extracts columns of genes from supplementary tables. Genes are given as human symbols even where the study used another organism, and not in the table's order.

Genes (51): SGPP1 BTG1 ZMAT3 PIK3CA RAB11FIP1 TUSC3 CTSO FGF7 ZFYVE9 CDC6 NDUFB1 ADORA3 LRRC4C UBE2A PGF FOLR2 NOTCH2 P4HB DLG3 CPSF2 GALC CDKN2C NFKBIA TBC1D4 NECTIN4 PLPP2 TLN2 CCL4L2 FLT3 KLHL13 MAP2K6 RUNX1 CDA FGF2 VDAC1 GRK5 NFATC2 SEMA3B BCL3 TP53 ARHGDIA ATP7B VAV3 PAK6 CD14 PGK1 SH3GL1 CALML5 RNF185 MECOM SEMA3D
Column: 12874_2024_2232_MOESM2_ESM.xlsx-Supplementary_Table9-Unnamed_2

Genes (244): GSK3A DRD1 CCNB1 SLC6A11 TJP2 PMM1 STAT5A CD80 PSMD3 SGCA PIK3C2G TNNT2 CDK5 IL2RG ID1 STAT6 CCL1 CLDN20 NQO1 SMAD6 KCNJ8 SOCS3 NBN SOCS6 ATP1A4 CASP7 GSK3B INSL3 PLK3 ATOX1 GRPR FBXO43 ACO1 GPI DIO2 ITGB6 FUT6 PPP3CC PLA2G4C CCL25 KCNQ1 ATXN3 FLOT1 USP30 IRS2 IL17D THBS1 SLC16A10 ALDOC ADRA2C SCP2 ATP6V0A2 SLC46A1 NLGN4Y GALT CELA2B PTGER1 SLC39A8 PSMA8 ACTR2 WNT9B NCOA3 FGFR4 DCT FGF3 SEMA3B RNF7 RBPJL ZFYVE9 GHSR TH MICA CHRNA6 SHC3 UBE2D4 B3GNT4 ISYNA1 PRKACG CACNA1B CLTB PAK3 MAPK11 YOD1 DDX5 ACTC1 CDC7 DLX5 SRGAP2 INSRR BCL10 F2RL1 SPDYE3 SGK2 PRKAA1 VANGL1 DDIT3 PKP2 HTR3A H6PD IFNA6 FCGR2B HOXB1 CTSZ JAK2 FTL RAP2C GLDC WIPF2 POMC SLC6A19 FTMT RUFY1 GABRR1 CHRM2 FBP1 PRKAG3 FGA PRB1 DRD3 TRPC3 NRXN1 GPC3 MYLK3 CAV3 CYP17A1 PIP4K2B STRADA TRPC4 WASF2 PREX1 PEX10 PAX8 PCGF1 ROBO1 MTMR4 GATA4 BRCA2 FLT3 SIK1 RAPGEF5 COX7B2 PDCD4 CFL2 VPS37A FST RYR3 A4GALT PKMYT1 AGAP3 SND1 DDIT4 SEC31B KCNE3 DLAT SHC2 FZD9 P2RX7 TUBB2B LMO7 SGCG DGKG FGD3 SLC1A6 CCND2 COX8C UPK3A DPM3 DLL3 MAGED1 ORAI3 ABCB9 PSMB7 FGF13 OTX1 SH2B2 SCN5A LDHA HDAC3 PNLIP SHMT2 HES2 IL12A PAOX WIPF3 RLN1 HIPK3 AGRP PGA4 EZR PCYT1B GNB1 B3GALT1 ANGPT2 BAG4 FPGT TBX3 IL17B IL1A TCF7 CLTCL1 SLC5A7 COX8A REST ANGPT4 PPP1R3E NOX1 POLR2C CYP2J2 CPT1A BCR CFTR PTTG1 MYL7 CPA1 SFRP5 MLYCD PLA2G2A TUBA3D AKT3 POLR3A PGF NTN1 DNM3 KCNN2 CPT1C MMP1 PEX11G SHMT1 FEN1 KEAP1 CPLX3 PREB PLCD3 PRKCSH ABCA12 GLUD2 TRPM2 TG TUBA1B PLTP REL DOLK CUL3 BIRC7
Column: 12874_2024_2232_MOESM2_ESM.xlsx-Supplementary_Table9-Unnamed_6

Genes (76): CD79A UBE2J1 GDA IL12A HSP90AB1 PPP3CA FBXO4 GRIN2D CMAS MVK WNT9A ALPL SSBP1 MYH14 BHMT2 TSPAN7 MRPS12 COL4A5 CCR7 SF3B5 SNRPA1 RPS12 RPL35 CALM1 MAPKAP1 GSTM3 LMAN2 PYGB IGF1 MOB1A EPS15L1 TPM3 GMPPB HLA-DOB PEX3 EXOSC5 FLNC PORCN CERK RPL17 ECI2 RPP38 SERPINB5 RELB HKDC1 ALOX12 MRPL35 AGFG1 VTA1 PLCH1 BCL3 RPS20 TAP1 RPL23A GMPR EFNA5 TGM2 CDKN1B ADIPOR2 NDUFC2 H3C8 ACSS2 MAD2L1 WASHC4 GAS1 PUF60 WNT5B ASAP3 LPCAT3 ERO1B FPR1 TXN POLR1D CEBPA RB1 COL9A2
Column: 12874_2024_2232_MOESM2_ESM.xlsx-Supplementary_Table9-Unnamed_10

Paper: PMC11067084
